Paper: PMC12684790
Source: Rummagene, which extracts columns of genes from supplementary tables. Genes are given as human symbols even where the study used another organism, and not in the table's order.

Column: JAH3-14-e042036.nxml-Table_2-Gene
Genes (9): ALPK3, CSRP3, FHOD3, MYBPC3, MYH7, MYL2, PRKAG2, TNNT2, TPM1

Column: JAH3-14-e042036.nxml-Table_3-Gene
Genes (9): ANKRD1, CACNB2, CASQ2, DSP, KCNQ1, MYH6, MYLK2, MYOM1, VCL

Column: JAH3-14-e042036.nxml-Table_4-Gene; JAH3-14-e042036.nxml-Table_5-Gene; JAH3-14-e042036-s001.pdf-7-Unnamed_0
Genes (37): ACTC1, ALPK3, ANKRD1, CACNB2, CALR3, CASQ2, CSRP3, DSP, FHOD3, JPH2, KCNQ1, KLF10, KLHL24, MYBPC3, MYH6, MYL2, MYL3, MYLK2, MYOM1, MYOZ2, MYPN, NEXN, OBSCN, PDLIM3, PRKAG2, RBM20, RPS6KB1, RYR2, TCAP, TMPO, TNNC1, TNNI3, TNNT2, TPM1, TRIM63, TTN, VCL

Column: JAH3-14-e042036-s001.pdf-0-Gene
Genes (38): ACTC1, ALPK3, ANKRD1, CACNB2, CALR3, CASQ2, CSRP3, DSP, FHOD3, JPH2, KCNQ1, KLF10, KLHL24, MYBPC3, MYH6, MYH7, MYL2, MYL3, MYLK2, MYOM1, MYOZ2, MYPN, NEXN, OBSCN, PDLIM3, PRKAG2, RBM20, RPS6KB1, RYR2, TCAP, TMPO, TNNC1, TNNI3, TNNT2, TPM1, TRIM63, TTN, VCL

Column: JAH3-14-e042036-s001.pdf-1-Unnamed_9
Genes (13): ALPK3, CASQ2, DSP, FHOD3, MYH6, MYLK2, PDLIM3, RBM20, RPS6KB1, TCAP, TMPO, TRIM63, VCL

Column: JAH3-14-e042036-s001.pdf-5-Unnamed_0
Genes (21): ALPK3, CSRP3, DSP, FHOD3, JPH2, KCNQ1, KLHL24, MYBPC3, MYH6, MYH7, MYL2, MYOM1, NEXN, OBSCN, PRKAG2, RBM20, TMPO, TNNT2, TPM1, TTN, VCL

Column: JAH3-14-e042036-s001.pdf-6-MYH6
Genes (8): CACNB2, DSP, FHOD3, MYBPC3, MYH6, OBSCN, TMPO, TTN

Column: JAH3-14-e042036-s001.pdf-8-Other_known_cardiac_disease_gene
Genes (42): A2ML1, ABCC9, ABCG5, ABCG8, ABL1, ACADVL, ACTA1, ACTA2, ACTN2, ACVR2B, ACVRL1, ADA2, ADAMTS10, ADAMTS17, AGL, AKAP9, ALMS1, ANK2, APOA4, APOA5, APOB, APOC2, APOE, BAG3, BRAF, CACNA1C, CACNA2D1, CALM1, CALR3, CAV1, CAV3, CBL, CBS, CETP, CHRM2, COL3A1, COL5A1, COL5A2, COX15, CREB3L3, CRELD1, CRYAB

Column: JAH3-14-e042036-s001.pdf-8-Other_known_cardiac_disease_gene_1
Genes (42): CTF1, DES, DMD, DNAJC19, DOLK, DPP6, DSC2, DSG2, DTNA, EFEMP2, ELN, EMD, EYA4, FBN1, FBN2, FHL1, FHL2, FKRP, FKTN, FXN, GAA, GATAD1, GCKR, GJA5, GLA, GPD1L, GPIHBP1, GYG1, HADHA, HAND1, HCN4, HFE, HRAS, HSPB8, ILK, IPO8, JAG1, JUP, KCNA5, KCNE1, KCNE2, KCNE3

Column: JAH3-14-e042036-s001.pdf-8-Other_known_cardiac_disease_gene_2
Genes (42): CAVIN4, KCNH2, KCNJ2, KCNJ5, KCNJ8, KRAS, LAMA2, LAMA4, LAMP2, LDB3, LDLR, LDLRAP1, LMF1, LMNA, LPL, LTBP2, LZTR1, MAP2K1, MAP2K2, MIB1, MRPL3, MTO1, MYH11, MYLK, MYO6, NKX2-5, NODAL, NOTCH1, NPHP3, NPPA, NRAS, PCSK9, PKD1L1, PKP2, PLN, PRDM16, PRKAR1A, PSEN1, PSEN2, PTPN11, RAF1, RANGRF

Column: JAH3-14-e042036-s001.pdf-8-Other_known_cardiac_disease_gene_3
Genes (39): RIT1, RYR1, SALL4, SCN1B, SCN2B, SCN3B, SCN4B, SCN5A, SCO2, SDHA, SELENON, SGCB, SGCD, SGCG, SHOC2, SLC25A4, SLC2A10, SMAD3, SMAD4, SNTA1, SOS1, SREBF2, SVIL, TBX20, TBX3, TBX5, TGFB2, TGFB3, TGFBR1, TGFBR2, TMEM43, TRDN, TRPM4, TTC8, TTR, TXNRD2, ZBTB17, ZHX3, ZIC3
